Paper: PMC13685055
Gene lists read by software from the paper's tables and supplementary files (Rummagene). Names were converted to human gene symbols, whatever the organism studied; row order is not kept.

Column: CBDD-108-e70420-s001.docx-0-Gene
Genes (5): SOX2 CD44 POU5F1 STMN1 NANOG
